Source: Rummagene, which extracts columns of genes from supplementary tables. Genes are given as human symbols even where the study used another organism, and not in the table's order.

Genes (23): AIFM3 ARFGAP2 ASXL2 C2orf66 CLDN15 DAZAP1 E4F1 ERP27 FAAP100 GIMAP6 HAGHL ITSN2 LRP12 MYO15B NIPAL4 PHF2 PTGR1 SLC12A7 SLC25A34 SPNS3 TMEM234 VN1R4 ZNF335
Column: v1.xml-Table_1-Unnamed_2

Paper: PMC3209535
